Paper: PMC8092857
Gene lists read by software from the paper's tables and supplementary files (Rummagene). Names were converted to human gene symbols, whatever the organism studied; row order is not kept.

Column: cmar-13-3573.nxml--Variable
Caption: were significantly higher in recurrent gliomas than in gliomas receiving initial treatment (Figure 7) (**Table 4**)  Overview of the Distinctive Characteristics for Primary and Recurrent GliomaTP53TERTIDH1/2PTENEGFRATRXH3F3ANF1PDGFRACICPIK3CASETD2METATMBRAFKITAPCARID1ACDK4KDRBRCA1CDKN2AEPCAMFGFR1FUBP1NOTCH1MGMT1p19qCNVAge≤40Age>40MaleFemaleWHO IVWHO I–IIIA/OAA/AOGBMDMGOthers
Genes (26): APC, ARID1A, ATM, ATRX, BRAF, BRCA1, CDK4, CDKN2A, CIC, EGFR, EPCAM, FGFR1, FUBP1, H3-3A, KDR, KIT, MET, MGMT, NF1, NOTCH1, PDGFRA, PIK3CA, PTEN, SETD2, TERT, TP53
